Paper: PMC9729703
Source: Rummagene, which extracts columns of genes from supplementary tables. Genes are given as human symbols even where the study used another organism, and not in the table's order.

Column: fphar-13-940260.pdf-2-Gene_symbol
Genes (33): VLDLR, LAMP2, HIC1, CAPG, LPCAT3, HMOX1, CD44, STAT3, ALOX12, FANCD2, CDKN2A, GCH1, TGFBR1, AURKA, ANO6, HSPB1, HERPUD1, GDF15, IL6, PLIN2, TXNIP, NFE2L2, ATF3, BID, TLR4, FBXW7, SLC1A5, GLS2, RIPK1, CYBB, SAT1, RGS4, DUSP1
